Gene lists read by software from the paper's tables and supplementary files (Rummagene). Names were converted to human gene symbols, whatever the organism studied; row order is not kept.

Genes (44): NOX4 CDC42EP3 SLC37A3 SDR16C5 MCC ZBTB38 SORD PHLDB2 SEMA3A STN1 ITGB6 RP1 TP63 SMAD3 ITGB3 YAP1 SERPINB4 SLC9B2 FHL2 PANX1 TGFBI EGFR IL1RAP MMP13 FAR2 PIK3R4 DNMBP GALNT2 USP43 TPBG PACS1 EXT1 KCNJ15 MET CEP128 TBPL2 MECOM IL7R IGF1R REPS2 SMC6 PMCH BMPR1B CD44
Column: NIHMS2107243-supplement-1.pdf-0-Unnamed_0

Paper: PMC12445075
